Paper: PMC9552911
Source: Rummagene, which extracts columns of genes from supplementary tables. Genes are given as human symbols even where the study used another organism, and not in the table's order.

Column: main.nxml--Gene
Caption: and normalized to GAPDH expression. The primers used in this study were listed in **Table 1**  Primers for qPCRGAPDHCDKN1ACDKN2ACDK4CDK6IL1AIL1BIL6CXCL8MMP3MMP13ACANCOL1A1COL2A1COL3A1FN1POSTN
Genes (17): ACAN, CDK4, CDK6, CDKN1A, CDKN2A, COL1A1, COL2A1, COL3A1, CXCL8, FN1, GAPDH, IL1A, IL1B, IL6, MMP13, MMP3, POSTN
